Paper: PMC8821925
Gene lists read by software from the paper's tables and supplementary files (Rummagene). Names were converted to human gene symbols, whatever the organism studied; row order is not kept.

Column: fcell-10-791630.nxml--Gene_ID
Caption: a frequency of 82.6% had significant prognostic value for predicting bladder cancer survival outcomes. (**Table 1**)  Prognostic analysis of ferroptosis-related genes for survival outcomes in merged cohortACSL4ALOX12CBSCHAC1CSGCLMGLS2GSSHMGCRMT1GPTGS2SAT1TFRCHSBP1ACO1FTH1NFS1ACACAPEBP1SQLEFADS2ABCC1SLC1A5
Genes (23): ABCC1, ACACA, ACO1, ACSL4, ALOX12, CBS, CHAC1, CS, FADS2, FTH1, GCLM, GLS2, GSS, HMGCR, HSBP1, MT1G, NFS1, PEBP1, PTGS2, SAT1, SLC1A5, SQLE, TFRC
